Gene lists read by software from the paper's tables and supplementary files (Rummagene). Names were converted to human gene symbols, whatever the organism studied; row order is not kept.

Genes (35): CD74 CNRIP1 CTBP1 DAAM2 DNAJA2 DUSP1 FLNC FOSL1 HLA-DPA1 HLA-DPB1 HLA-DQB1 HLA-DRA HLA-DRB1 HLA-DRB4 HLA-DRB5 IER3 L1CAM LTBP1 MGMT NEFL NRXN3 POLE4 PRRX1 PTPRM RNF182 SAT1 SCG5 SEMA3C SH3BP4 STK17A SYNGR2 TGFA TMEM237 TSHZ3 WNT5A
Column: v1.xml-Table_1-GeneSymbol

Paper: PMC3233976
